Paper: PMC11445575
Gene lists read by software from the paper's tables and supplementary files (Rummagene). Names were converted to human gene symbols, whatever the organism studied; row order is not kept.

Column: 41526_2024_433_MOESM1_ESM.pdf-11-Target_Name
Genes (12): PRKACA, CHRM1, GABRA1, PTPN1, AR, DPP4, RXRA, SCN5A, PTGS2, NCOA2, MAOB, PTGS1
